Paper: PMC12664048
Source: Rummagene, which extracts columns of genes from supplementary tables. Genes are given as human symbols even where the study used another organism, and not in the table's order.

Column: mmc1.docx-0-Genes
Genes (11): ATP6V1G3 ATP6V1C2 ATP2B1 ATP2B2 BPIFB3 SLC8A3 SPP1 CALB1 SLC4A8 ATP2A3 SLC8A1
